Paper: PMC7772657
Source: Rummagene, which extracts columns of genes from supplementary tables. Genes are given as human symbols even where the study used another organism, and not in the table's order.

Column: main.nxml--Gene_symbol
Caption: were significantly upregulated in the brooding stage (fold change >1.5 and P < 0.01, **Table 3**)  14-3-3 proteins upregulated in the broody stageYWHAEYWHAQYWHAGYWHABYWHAH
Genes (5): YWHAB, YWHAE, YWHAG, YWHAH, YWHAQ

Column: main.nxml--Protein_ID
Caption: were significantly upregulated in the brooding stage (fold change >1.5 and P < 0.01, **Table 3**)  14-3-3 proteins upregulated in the broody stageYWHAEYWHAQYWHAGYWHABYWHAH
Genes (9): CALM2, MCM6, PPP2R5A, PPP2R5E, YWHAB, YWHAE, YWHAG, YWHAH, YWHAQ
